Paper: PMC10948571
Source: Rummagene, which extracts columns of genes from supplementary tables. Genes are given as human symbols even where the study used another organism, and not in the table's order.

Column: 428_2024_3744_MOESM1_ESM.docx-0-Gene
Genes (33): BAP1, IDH1, BRCA1, POLE, CDK4, SMARCA4, BRAF, FGFR3, BRCA2, PIK3R1, PIK3CA, NF1, RAC1, PALB2, FGFR2, IDH2, CHEK2, MET, FANCE, PBRM1, NRG1, ERBB2, MLH1, VHL, ATM, ALK, ARID1A, PTEN, NF2, NRAS, CDKN2A, ARID2, PMS2
